Paper: PMC10996158
Source: Rummagene, which extracts columns of genes from supplementary tables. Genes are given as human symbols even where the study used another organism, and not in the table's order.

Column: 13578_2024_Article_1225.nxml-Table_1-Type
Genes (10): YTHDF3 METTL16 YTHDC2 YTHDC1 METTL14 RBM15 ALKBH5 ZC3H13 YTHDF2 WTAP
